Source: Rummagene, which extracts columns of genes from supplementary tables. Genes are given as human symbols even where the study used another organism, and not in the table's order.

Genes (1958): AAAS, AASDHPPT, ABAT, ABCA6, ABCB7, ABCF1, ABCF2, ABCF3, ABHD11, ABHD4, ABHD5, ABI1, ABL1, ABLIM1, ABT1, ACADS, ACBD4, ACO1, ACO2, ACOT8, ACOX1, ACP1, ACP3, ACP5, ACP6, ACSL4, ACSL5, ACTG2, ACTL6B, ACTN2, ACTN4, ACTR1A, ACTR1B, ACTR3B, ACTR6, ACVR1B, ACVR2A, ACYP1, ADAMTSL4, ADAT1, ADD1, ADD2, ADGRL1, ADM, ADPRH, AFF4, AGER, AGGF1, AGPAT3, AHCY, AHI1, AHR, AHSG, AIF1, AK2, AKAP5, AKR1C3, AKT2, AKT3, ALB, ALDH2, ALDH3A1, ALDH3B1, ALDH8A1, ALDOB, ALLC, ALOX15B, ALOX5, ALOX5AP, ALOXE3, ALS2CL, AMMECR1, AMOT, ANGPTL2, ANK1, ANKH, ANKMY1, ANKMY2, ANKRA2, ANKRD1, ANKRD49, ANKS1B, ANP32B, ANP32E, ANXA2, ANXA5, ANXA6, AOAH, AOC3, AP1S1, AP2M1, AP3M2, APEH, APEX1, APEX2, APIP, APOA1, APOA2, APOA4, APOF, APOL2, APP, APRT, APTX, AQP2, AQP8, ARF4, ARF5, ARFGAP1, ARFIP1, ARFRP1, ARG1, ARHGAP12, ARHGAP28, ARHGAP4, ARHGDIA, ARHGDIB, ARHGEF16, ARHGEF5, ARID5A, ARIH2, ARL1, ARL15, ARL3, ARL6IP4, ARMC1, ARMC8, ARMCX5, ARNT2, ARPC4, ARPC5, ART3, ART4, ASB13, ASB7, ASCC1, ASCC2, ASGR1, ASMTL, ASPH, ASRGL1, ASTE1, ATAD2, ATF3, ATF5, ATG4A, ATG7, ATIC, ATP1B3, ATP5PF, ATP6AP2, ATP6V0A2, ATP6V0D1, ATP6V1B1, ATP6V1B2, ATP6V1D, ATP6V1G1, ATP6V1G2, ATPAF2, ATXN3, AURKB, AURKC, AVPI1, AZIN1, B3GALT4, B3GNT2, B4GALT7, BACE1, BAG1, BAIAP2, BBLN, BBOX1, BBX, BCAR3, BCAS3, BCKDHA, BCKDK, BCL11A, BCL2L11, BCL2L14, BCL7B, BCL7C, BDH2, BDNF, BET1, BEX3, BGN, BHMT, BIRC3, BLK, BLVRB, BLZF1, BMAL1, BMP1, BMP8A, BMPR1A, BMPR1B, BMPR2, BMX, BNIP1, BNIP3L, BPHL, BRWD1, BSG, BST1, BTN1A1, BTN2A1, BTN3A2, BUD23, BUD31, BYSL, BZW2, C11orf58, C1QTNF1, C1orf116, C1orf174, C1orf35, C21orf91, C5orf15, C8orf33, C9orf78, CA10, CAB39, CACNB1, CACNG1, CALCOCO1, CAMK1D, CAMKK2, CAMKV, CAND1, CAP2, CAPN2, CAPN3, CAPN5, CAPZA2, CAPZB, CASP3, CASQ2, CASZ1, CAT, CAV3, CAVIN1, CAVIN3, CBARP, CBLB, CBX5, CCDC15, CCDC25, CCDC28B, CCDC40, CCDC59, CCDC69, CCDC91, CCIN, CCL2, CCL22, CCN5, CCND1, CCND3, CCNE2, CCNG1, CCNH, CCNJ, CCR1, CCT2, CD151, CD247, CD2BP2, CD40, CD52, CD55, CD7, CD74, CD79A, CD79B, CDC16, CDC37, CDC42BPB, CDC42EP2, CDC42EP3, CDC7, CDCA8, CDH6, CDK10, CDK5, CDK5R1, CDK5RAP1, CDK6, CDK9, CDKL1, CDKL2, CDKL3, CDKN1A, CDKN2D, CEACAM21, CEP290, CEP57, CER1, CFAP298, CFHR2, CHAF1B, CHCHD2, CHCHD3, CHCHD7, CHERP, CHI3L2, CHML, CHMP1B, CHMP2B, CHMP5, CHMP6, CHN1, CHORDC1, CHRNA5, CHST4, CIAO3, CIAPIN1, CISH, CKB, CLBA1, CLCF1, CLCN2, CLDN16, CLDN17, CLDN18, CLDN3, CLDN8, CLEC10A, CLEC2B, CLEC4A, CLEC7A, CLGN, CLIC2, CLIC3, CLK3, CLMN, CLUL1, CMAS, CNDP2, CNIH4, CNN3, CNNM3, CNOT7, CNOT9, COL14A1, COL3A1, COMMD10, COPS7A, COPS7B, COPS8, COQ6, CORO2A, CORT, COX11, COX15, COX6A2, COX7A1, COXFA4L2, CPAP, CPEB1, CPLX2, CPNE1, CPNE6, CPVL, CRABP2, CREM, CRIP1, CRKL, CRLF3, CROT, CRY2, CRYAA, CRYGD, CS, CSF1, CSF1R, CSF2RA, CSF3, CSH1, CSN1S1, CSN3, CSNK1A1, CSNK1E, CSNK2A1, CSPP1, CSRP2, CST1, CST4, CTBP1, CTBP2, CTNNA1, CTNNAL1, CTSC, CTSE, CTSK, CTTN, CUEDC1, CUL3, CWF19L1, CXCL14, CXCL5, CXCR4, CXXC4, CYB561D2, CYB5R1, CYB5R3, CYBRD1, CYFIP2, CYP1A1, CYP26B1, CYP27A1, CYP2A7, CYP2B6, CYP4A11, DAB1, DAP, DAP3, DARS1, DAZAP1, DBF4B, DBI, DBNDD1, DCAKD, DCK, DCLRE1C, DCPS, DCTN3, DCTN6, DCXR, DDB1, DDB2, DDHD2, DDO, DDX1, DDX10, DDX17, DDX4, DDX42, DDX43, DDX49, DDX54, DDX6, DECR1, DECR2, DEDD, DEFA5, DEFA6, DEFB1, DERL1, DGCR6L, DHDDS, DHPS, DHRS1, DHRS2, DHX40, DHX8, DIO3, DKK3, DKK4, DMWD, DNAAF11, DNAI2, DNAJB12, DNAJB14, DNAJC10, DNAJC12, DNAJC4, DNAL4, DNASE1L3, DNM2, DNPEP, DOCK2, DOK1, DOLPP1, DPH2, DPM2, DPPA4, DPYSL4, DRC3, DRC8, DRC9, DSTN, DTNB, DTWD1, DTYMK, DUS1L, DUSP11, DUSP12, DUSP3, DUSP4, DUSP6, DUT, DYNC2LI1, DYNLRB1, DYRK2, E2F2, E2F4, E2F6, EBP, ECHS1, ECM1, EDEM3, EDF1, EDIL3, EDN1, EDN3, EDNRB, EEF1A1, EEF2, EEF2KMT, EEIG1, EFNA3, EFS, EGR2, EHHADH, EIF2AK3, EIF2S2, EIF4E, EIF5A, ELAC2, ELK3, ELOB, ELOVL2, ELP3, EMCN, EMILIN1, EMP3, EMSY, ENG, ENTPD5, ENTR1, ENY2, EPAS1, EPB41L2, EPB41L5, EPHA4, EPHB2, EPHB3, EPHB4, EPM2A, EPN1, EPS8L2, ERAL1, ERBB2, ERBB3, ERCC1, ERCC3, ERCC8, ERF, ERG28, ERH, ESM1, ESRRG, ETFB, ETHE1, ETNK1, ETV3, ETV4, ETV5, EVI2A, EXOC7, EXOSC1, EXOSC5, EXTL2, F11R, FAAP100, FABP6, FABP7, FADS2, FAF1, FAH, FAM107A, FAM32A, FAM3A, FBXL12, FBXL18, FBXO24, FBXO3, FBXO38, FBXO7, FCAR, FCER1A, FCRL2, FEN1, FGF1, FGF12, FGF13, FGF18, FGF21, FGF7, FGFBP1, FGFR1, FGFR3, FGFR4, FGL1, FHL1, FHL3, FHL5, FIBP, FIRRM, FKBP11, FKBP2, FKBP3, FKBP5, FKBPL, FLCN, FLT3LG, FMNL1, FNDC11, FNDC3A, FNDC4, FOS, FOSL2, FOXP3, FRK, FRS3, FTL, FTSJ1, FUBP3, FUCA1, FUT1, FXR2, FXYD2, FXYD7, G6PD, GABARAP, GABRA4, GABRB3, GAD2, GADD45A, GADD45GIP1, GAK, GAL, GAL3ST4, GALK2, GALNT3, GALNT6, GALNT7, GAN, GANAB, GAP43, GAPDH, GAS2, GAS7, GATA1, GBP1, GBP2, GCA, GCAT, GCC1, GCDH, GCLC, GCNT1, GCNT2, GCNT4, GDAP1, GDF2, GDF5, GDPD3, GDPD5, GFRA1, GFUS, GGA2, GH1, GIP, GIT2, GJA5, GJB3, GJB5, GKN1, GLRX2, GLT8D2, GM2A, GMCL1, GMDS, GMNN, GNAI3, GNAQ, GNB5, GNG4, GNG7, GNLY, GNRH2, GOLT1B, GPC3, GPD1, GPLD1, GPM6B, GPR31, GPR4, GPR85, GPRASP3, GPS1, GPSM3, GPT, GPX2, GPX4, GRAMD1C, GRB10, GRHL2, GRIA4, GRK4, GRK6, GRPEL1, GSK3B, GSPT2, GSTA3, GSTM5, GSTT2, GTF2E1, GTF2F1, GTF2H4, GTF2H5, GTF2I, GTF3C5, GTPBP1, GTPBP8, GUCA2B, GUK1, GYG2, GYPE, GZMA, GZMM, H1-0, H2BC21, H2BC3, HAAO, HABP2, HACD1, HACL2, HAMP, HAND2, HAX1, HBD, HBZ, HCFC1R1, HCLS1, HCRTR2, HDHD3, HELLS, HESX1, HEY1, HGD, HIGD1A, HIGD2A, HIKESHI, HIP1, HIP1R, HIRIP3, HLA-DMA, HLA-DQA1, HMBOX1, HMGCS2, HMGN1, HMGN2, HMGN3, HNF4A, HOMER1, HOMER2, HOXA1, HOXA7, HOXB6, HOXC6, HPCA, HPD, HPS4, HPX, HRAS, HRG, HRH2, HS3ST1, HSBP1, HSD17B12, HSD17B3, HSD3B1, HSDL2, HSPA1L, HSPB7, HTR1D, HTR1E, HYOU1, IARS1, ICAM3, IDH1, IDH2, IDH3A, IDH3B, IDI1, IFI44L, IFIT5, IFNA1, IFNA17, IFNA2, IFNAR2, IFNW1, IFT52, IFT54, IFT81, IFT88, IGBP1, IGFBP1, IGSF1, IGSF6, IK, IKBKE, IL11RA, IL12A, IL17A, IL18RAP, IL1B, IL1R1, IL21, IL2RG, IL32, IL33R, IMP3, IMPA2, IMPACT, IMPDH2, ING1, ING2, INPP5B, INPP5F, INS, INTS12, INTS3, INTS5, INTS7, INVS, IPPK, IQCH, IRAK3, IREB2, IRF2, IRF4, IRS1, ISOC2, ITCH, ITIH1, ITM2B, ITPA, IVD, JAG1, JAKMIP2, JAM2, JCHAIN, JMJD4, JRK, JUP, KALRN, KCNA1, KCNAB1, KCNE1, KCNJ2, KCNK7, KCNN3, KCTD15, KCTD17, KCTD9, KDELR2, KDR, KEL, KHDRBS3, KHK, KIAA0408, KIF20A, KIF3B, KIF3C, KIF4A, KITLG, KLF1, KLF4, KLF6, KLHDC4, KLHL12, KLHL22, KLK1, KLK14, KLK5, KLK7, KLRC3, KLRC4, KLRD1, KLRG1, KMO, KPNA1, KPNA3, KPNA4, KPNA6, KRT16, KRT8, LACTB2, LAIR1, LAIR2, LAMC1, LAMP3, LANCL2, LAP3, LARP4, LASP1, LATS1, LCP2, LDB1, LDB3, LDHA, LDHAL6B, LEP, LETM1, LFNG, LGALS14, LGALS2, LGALS3, LGALS8, LGI1, LIG3, LILRB2, LIMA1, LIMS2, LIPT1, LMCD1, LMNA, LMO1, LMO2, LMOD1, LPXN, LRFN4, LRRC1, LRRC32, LRRC61, LSM14B, LSM4, LTC4S, LXN, LY6D, LY96, LYPD1, LYPLA2, LYZ, MAD2L1, MAD2L1BP, MAGEA4, MAGEB1, MALL, MAN2B1, MAN2C1, MANEA, MAOB, MAP2, MAP2K4, MAP3K13, MAP3K14, MAP3K8, MAP4, MAPK1, MAPK11, MAPK12, MAPK13, MAPK14, MAPK3, MAPK6, MAPK8, MAPK8IP2, MAPKAPK3, MAPRE1, MAPRE2, MARCKSL1, MARK1, MARK2, MARK4, MASP2, MAX, MBD3, MBD5, MCF2L, MCFD2, MCM10, MCM2, MCM7, MCOLN3, MCPH1, MCTP2, MCTS1, MDH1, MDH2, MDK, MECR, MED31, MED8, MED9, MEF2A, MEF2D, MEIS2, MEOX1, MERTK, MEST, MET, METAP1, METTL1, METTL2B, MFAP1, MGRN1, MGST2, MGST3, MIF, MKRN2, MLANA, MLX, MMP19, MNAT1, MORF4L1, MOXD1, MPG, MPIG6B, MPP1, MPPE1, MR1, MRFAP1L1, MRM1, MRM3, MRPL12, MRPL16, MRPL19, MRPL24, MRPL28, MRPL3, MRPL34, MRPL35, MRPL40, MRPL44, MRPL52, MRPL58, MRPS18B, MRPS28, MRPS31, MRPS34, MRPS35, MRPS7, MS4A2, MS4A4A, MT1E, MTA1, MTCH1, MTG1, MTHFR, MTTP, MTUS1, MTX2, MVK, MX1, MXD3, MXI1, MYBPH, MYDGF, MYF6, MYG1, MYL1, MYL5, MYL6, MYL6B, MYL9, MYOT, MYOZ1, MYT1, NAGK, NAP1L2, NAPG, NCALD, NCF1, NCF4, NCK1, NCK2, NCR1, NDE1, NDEL1, NDUFA10, NDUFB11, NDUFB2, NDUFB3, NDUFB7, NDUFS1, NDUFS4, NDUFS6, NDUFS7, NECAP1, NECAP2, NEDD8, NEDD9, NEK11, NEK7, NF2, NFAT5, NFKBIA, NFKBIE, NFS1, NGLY1, NHERF1, NIP7, NIPA2, NIPSNAP1, NIPSNAP3B, NIT2, NKAPD1, NMB, NMD3, NME1, NME3, NME6, NME7, NMT1, NMUR1, NNAT, NOL4, NOL7, NOS1AP, NOVA1, NPHP1, NPLOC4, NPM1, NPM3, NPR1, NPY2R, NR1H3, NRBF2, NSD2, NSUN3, NTRK2, NUBP1, NUDC, NUDT1, NUDT2, NUDT6, NUP133, NUP50, NUSAP1, OAS2, OBP2A, OCRL, ODF2, ODR4, OGFOD1, OGN, OLFM1, OLFM4, OLFML2A, OLFML2B, OMD, OMP, OPA1, OPA3, OR1A1, ORM1, OSBPL10, OSBPL1A, OSBPL3, OSBPL8, OSTF1, OTUB2, OXSM, OXSR1, P2RY2, P3H2, P4HB, PACRG, PACS2, PADI3, PAEP, PAFAH1B2, PAFAH1B3, PAK1, PALM, PALS1, PANK3, PAPOLA, PAQR4, PARD6A, PARP16, PARP3, PARP6, PBK, PCBD1, PCBP1, PCDHGC3, PCK2, PCLO, PCOLCE, PCTP, PCYT2, PDCD6, PDE4A, PDE4D, PDE6D, PDE6H, PDHA1, PDK4, PDLIM1, PDLIM2, PDLIM4, PDLIM5, PDPK1, PDSS2, PDZD7, PDZK1, PECR, PEG10, PEMT, PEPD, PEX1, PEX10, PEX11A, PFDN1, PFKFB1, PFKL, PGAM1, PGAM2, PGD, PGLS, PGM3, PHACTR1, PHAF1, PHC2, PHC3, PHF11, PHF20L1, PHF7, PHLDA1, PHLDA3, PHLDB1, PHTF2, PI15, PICALM, PIERCE1, PIGC, PIGF, PIGK, PIGO, PIGP, PIGT, PIK3C3, PIK3R2, PIK3R5, PIM1, PIM2, PIMREG, PIN4, PIP, PIP5K1A, PITPNB, PITPNM1, PKLR, PKNOX1, PLA1A, PLA2G4C, PLAAT1, PLCB2, PLCD1, PLD3, PLEKHA1, PLG, PLK1, PLK2, PLLP, PLOD3, PLPP3, PLVAP, PLXDC1, PMAIP1, PMM1, PNMA1, PNMT, PNOC, PNPLA4, POLA2, POLD3, POLE, POLL, POLR2C, POLR2E, POLR2L, POLR3D, POLR3K, POMC, POMZP3, PORCN, PPARG, PPBP, PPIE, PPIG, PPIL2, PPM1A, PPP1CB, PPP1R10, PPP1R13L, PPP1R2C, PPP1R3C, PPP1R7, PPP2R1B, PPP2R5C, PPP3CA, PQBP1, PRC1, PRDX2, PRDX4, PREP, PRKAA1, PRKAA2, PRKAB1, PRKAB2, PRKACA, PRKACG, PRKAG1, PRKAG2, PRKAR2A, PRKAR2B, PRKCE, PRKD2, PRL, PRMT1, PRMT2, PRMT2IP, PRMT7, PRMT8, PRNP, PROCR, PRORP, PRPF4, PRPF40A, PRPS1, PRPSAP1, PRR13, PRR14, PRSS2, PRSS21, PRSS23, PRTN3, PSAT1, PSEN1, PSENEN, PSG1, PSG4, PSG6, PSIP1, PSMA3, PSMA5, PSMB1, PSMB3, PSMB4, PSMC5, PSMC6, PSMD10, PSMD9, PSPH, PSRC1, PSTPIP1, PSTPIP2, PTBP1, PTGER3, PTGES2, PTGIS, PTK2, PTK6, PTP4A1, PTP4A3, PTPN1, PTPN12, PTPN22, PTPN6, PTPN7, PTPRA, PTPRC, PTRH2, PUM2, PURG, PVALB, PXMP4, QPCT, QPCTL, QTMAN, R3HDM2, RAB11B, RAB13, RAB20, RAB22A, RAB26, RAB33A, RAB38, RAB3B, RAB3D, RAB3IL1, RAB40C, RAB5A, RABAC1, RABEP2, RABEPK, RAD17, RAD23A, RAD51, RAF1, RAI14, RAI2, RALA, RALB, RALBP1, RALGPS1, RAMP1, RAMP3, RANGAP1, RAP1B, RAP1GAP, RAP2C, RAPGEF3, RARB, RASGRP2, RASL11B, RASL12, RASSF1, RASSF4, RBKS, RBM17, RBM22, RBMS1, RBMS2, RBMS3, RBP1, RBPMS, RCC1, RCN2, RCOR3, RECQL5, REEP4, RELA, RET, RFC4, RFPL1, RFWD3, RFXANK, RGL1, RGS1, RGS10, RGS13, RGS17, RGS3, RGS6, RHCG, RHOT2, RIC3, RIMS3, RIOK3, RIT1, RIT2, RLBP1, RMC1, RNASEH2A, RND2, RNF11, RNF111, RNF125, RNF128, RNF138, RNF141, RNF186, RNF32, RNF34, RNF5, RNH1, RNPEPL1, ROBO3, ROR1, RORB, RP2, RPA1, RPA2, RPH3AL, RPL14, RPL15, RPL26L1, RPL31, RPL38, RPL39L, RPP14, RPP30, RPRM, RPS15A, RPS17, RPS18, RPS6, RPS6KA3, RPS6KB1, RPS6KB2, RSAD2, RSRC1, RTN2, RTN3, RTP4, RUNX1T1, RUVBL2, RXFP3, RXRG, S100A11, S100A12, S100A13, S100A14, S100A2, S100A3, SCARB2, SCD, SCEL, SCML1, SCN1B, SCN2B, SCN5A, SCO2, SCRN3, SDC1, SEC14L2, SEC23B, SEC61B, SECISBP2, SECTM1, SENP2, SENP6, SEPHS1, SERBP1, SERINC2, SERPINA10, SERPINA3, SERPINB1, SERPINB10, SERPINB2, SERPIND1, SERPINE1, SERPINE2, SERTAD2, SETBP1, SETD4, SETDB1, SF3A3, SF3B3, SFN, SGCB, SGCD, SGCG, SGK2, SGPL1, SGSH, SGTA, SH2D2A, SH3BP2, SH3BP5, SH3GL2, SH3GL3, SH3TC1, SHMT2, SHOC2, SIGIRR, SIGLEC9, SIRPG, SIRT3, SIRT5, SIRT6, SIRT7, SLAMF8, SLC11A1, SLC12A1, SLC12A6, SLC13A3, SLC16A1, SLC16A10, SLC16A4, SLC16A7, SLC17A4, SLC1A1, SLC1A6, SLC22A13, SLC22A6, SLC22A7, SLC25A11, SLC25A13, SLC25A15, SLC25A16, SLC25A21, SLC25A32, SLC25A5, SLC26A1, SLC26A2, SLC27A6, SLC2A5, SLC31A1, SLC31A2, SLC35A2, SLC37A4, SLC38A3, SLC39A7, SLC41A3, SLC4A1AP, SLC66A3, SLC6A13, SLC6A3, SLC7A1, SLC9D1, SLURP1, SMAD3, SMAP1, SMCP, SMNDC1, SMOX, SMUG1, SMYD5, SNAP29, SNAP91, SNAPC3, SNAPC5, SNCAIP, SNF8, SNN, SNRPB2, SNRPC, SNX10, SNX13, SNX24, SNX4, SOCS3, SOD1, SORD, SOX5, SP100, SPA17, SPACA9, SPAG16, SPAG6, SPART, SPATA20, SPHK2, SPINK2, SPN, SPOUT1, SPRR1B, SPRR3, SPSB1, SPSB3, SPTLC1, SQSTM1, SRP19, SRPK2, SRPRB, SRPX, SRR, SSBP2, SSH3, SSPN, SSR4, SSTR2, SSX3, ST8SIA4, STAC, STAM, STARD3, STAT1, STAT4, STAU1, STEAP3, STIP1, STK16, STK17B, STK24, STK3, STK38, STK38L, STK4, STMN1, STON1, STRA6, STRAP, STS, STUB1, STX10, STX11, STX2, STXBP1, STYK1, SUB1, SUCLG2, SULF1, SULT1B1, SULT2B1, SUMO1, SUPT4H1, SUSD4, SUSD6, SUV39H2, SYDE1, SYK, SYNGR4, SYT1, SYTL2, TAC3, TAF11, TAF15, TAF1B, TAF6, TALDO1, TANK, TAOK3, TAP1, TARBP2, TASP1, TBC1D22B, TBCC, TBCCD1, TBCD, TBCE, TBK1, TBL1X, TBPL1, TBXAS1, TCAP, TCEA2, TCEAL1, TCF21, TCOF1, TCP11, TCP11L1, TDO2, TDP1, TEAD4, TEC, TESMIN, TEX264, TFAP2B, TFB2M, TFDP1, TFEC, TFF2, TFF3, TGDS, TGFB1I1, TGM1, THAP1, THAP3, THBD, THOP1, THRA, TIAM2, TIGAR, TIMM10, TIMM8A, TINAGL1, TKT, TLCD3A, TLE3, TLE4, TM2D1, TM4SF4, TM6SF1, TMC6, TMCC1, TMED2, TMEM109, TMEM126B, TMEM140, TMEM14B, TMEM35A, TMEM51, TMEM59, TMEM70, TMOD1, TMOD2, TMPO, TMPRSS3, TMPRSS4, TMPRSS5, TNF, TNFAIP6, TNFRSF11B, TNFRSF9, TNFSF13, TNFSF14, TNFSF18, TNFSF8, TNNC1, TNNI3, TNS1, TOB2, TOM1L2, TOP3B, TOR1A, TOR3A, TP53I3, TPD52, TPH1, TPI1, TPK1, TPM2, TPM3, TPM4, TPRKB, TRAIP, TRAPPC2, TRAPPC6A, TRIB1, TRIB2, TRIB3, TRIM10, TRIM15, TRIM21, TRIM22, TRIM23, TRIM29, TRIM52, TRIM62, TRIP10, TRMT1, TRPC4AP, TRPM8, TRPV4, TSC22D3, TSFM, TSGA10, TSPAN12, TSPAN15, TSPAN3, TSPAN31, TSPAN4, TSSK2, TTBK2, TTC1, TTLL1, TTLL7, TTR, TTYH1, TUBB, TUBGCP3, TULP2, TULP3, TWSG1, TXNDC9, TXNRD1, TYMS, TYROBP, UBASH3A, UBE2B, UBE2D2, UBE2D3, UBE2E3, UBE2H, UBE2M, UBE2N, UBE2O, UBE2S, UBE2W, UBE3A, UBL4A, UBL5, UBOX5, UBQLN2, UBQLN4, UCHL3, UCHL5, UCP3, UGP2, UMOD, UMPS, UNC119, UPK3B, UPP1, UQCRB, UROS, USP36, USP39, USP4, USP48, USP53, UTS2, UVRAG, UXT, VAC14, VAMP1, VAMP2, VAMP4, VAMP5, VANGL1, VBP1, VDR, VEZT, VGLL4, VIPR2, VKORC1, VN1R1, VNN1, VPS28, VPS33B, VPS35, VPS39, VPS41, VPS4B, VPS52, VRK2, VSIG4, VTI1B, WARS1, WARS2, WBP2, WDR18, WDR19, WDR3, WDR48, WDR55, WDR5B, WDR73, WDR77, WIF1, WNT2B, WNT4, WWOX, WWP1, WWP2, WWTR1, XPOT, XRCC4, YIF1B, YIPF1, YPEL1, YPEL5, YWHAZ, YY1, ZAP70, ZBED1, ZBP1, ZC3H7A, ZC3HAV1, ZDHHC6, ZFAND1, ZFAND3, ZFPL1, ZFYVE16, ZHX2, ZMAT4, ZMAT5, ZNF160, ZNF165, ZNF174, ZNF207, ZNF215, ZNF232, ZNF268, ZNF3, ZNF343, ZNF35, ZNF365, ZNF551, ZNF688, ZNF706, ZNF710, ZNF747, ZNRF4, ZSCAN2, ZW10, ZWINT, ZZZ3
Column: Table_2.XLS-feature_loadings_TOP2PCs-features
Caption: 2,000 highly variable genes of samples were then subjected to principal component analysis (PCA) (**Supplementary Table 2**)  Feature loadings of TOP2 principal components  Click here for additional data file

Paper: PMC9112923
